Paper: PMC3189133
Source: Rummagene, which extracts columns of genes from supplementary tables. Genes are given as human symbols even where the study used another organism, and not in the table's order.

Column: 1750-1326-6-66-S2.XLS-Sheet1-SupplementaryTable_1
Caption: Of the **2**  Additional file 2Supplemental Table 1: Differentially expressed genes. List of the 115 genes (and 206 probesets) whose expression levels were significantly changed between PD-patients and controls. Asterisks (*) denote alternatively-spliced genes  Click here for file
Genes (108): MDGA1, FCRLA, PTPRK, CACNB4, GNAZ, CKAP2, CR2, ZNF396, PSMC5, ZDHHC20, ZNF420, AREG, PER1, RASGRP3, PAX5, SQLE, RASGRF1, FCRL2, PTPRO, CD22, CD72, TCN1, EREG, TOP6BL, MYO6, KCNH8, MSC, DDIT4, CIT, BFSP1, EBF1, CD19, ACSM5, CD180, TBK1, STRBP, MYO3B, NFE2L3, TCL1A, ZFP82, NEB, BIVM, CCDC92, KLRG1, DNAAF11, SCN3A, CD79A, IFNG, ADCY2, CHN1, P2RX5, SPIB, TRMT9B, CD40, COL4A4, WEE1, GNAL, PCDH9, ANKRD16, UTP14A, GCSAML, FBXL13, COBLL1, OSBPL10, AFF3, EOMES, COL19A1, FCER2, CNBD2, ZNF154, BANK1, OLAH, DDX3Y, HBB, NT5E, ABCB4, ZNF320, MCOLN2, FCRL1, KIF1B, JAKMIP1, CACNA1C, CD79B, VNN1, CD8B, IL1R2, TOGARAM1, CLEC1B, GPX3, CELSR1, ARID3B, IRAG1, IRS2, MMAA, BLNK, NIBAN3, FAM111B, IL18R1, CD200, ZNF382, CLEC4D, CACNA1D, CRISP3, P2RY14, PKHD1L1, ABCA13, PROC, HECTD2

Column: 1750-1326-6-66.nxml--Symbol
Caption: the most significantly enriched pathway was "B cell receptor signaling" (8/115 genes, P = **2**)  B cell-related genes with significantly changed expression in PBL of PD-patientsA. Genes involved in B cell receptor signaling pathwayBLNKCD19CD22CD72CD79ACD79BCR2RASGRP3B. Genes involved in other B cell-related annotationsBANK1CD40EBF1FCER2IFNGIGHDIGHMIL1R2MSCSPIBTCL1AC. Additional B cell-related genesCD180CRISP3FAM129CFCRL1FCRL2FCRLANFE2L3MCOLN2NT5EPAX5TBK1
Genes (28): IL1R2, CD180, TCL1A, CRISP3, CD22, FCER2, PAX5, CD72, CD79A, MCOLN2, NIBAN3, TBK1, IFNG, SPIB, CR2, NT5E, FCRL2, CD79B, MSC, RASGRP3, FCRLA, BLNK, NFE2L3, EBF1, BANK1, CD40, FCRL1, CD19

Column: 1750-1326-6-66-S5.XLS-Sheet1-Unnamed_1
Caption: The Pearson Correlation test performed between the 11**5**  Additional file 5Supplemental Table 4: Summary of Pearson correlation analysis. A list of all correlated genes detected among the 115 significantly changed transcripts within all 59 RNA samples (Pearson Correlation test, threshold: r > 0.8 and P < 10-14)  Click here for file
Genes (18): FCRL1, TCL1A, P2RX5, FCRL2, FCRLA, MCOLN2, PAX5, CD79A, CD22, BANK1, CD79B, COL19A1, ABCB4, CD8B, COBLL1, AFF3, OSBPL10, NIBAN3

Column: 1750-1326-6-66-S5.XLS-Sheet1-Unnamed_4
Genes (16): PAX5, FCER2, OSBPL10, AFF3, CD79A, FCRL1, P2RX5, NIBAN3, CD19, TCL1A, CD79B, BANK1, KLRG1, COBLL1, CD8B, CD22
